Paper: PMC11863679
Source: Rummagene, which extracts columns of genes from supplementary tables. Genes are given as human symbols even where the study used another organism, and not in the table's order.

Column: 12967_2024_5919_MOESM1_ESM.docx-2-The_top10_up-regulated_proteins_1
Genes (15): APOC1, APOA4, ADH1B, TPM2, SLC4A2, SNCG, TPM1, ADIRF, MAP3K4, JCHAIN, KANK3, SORBS2, HMGA1, TAGLN, POSTN

Column: 12967_2024_5919_MOESM1_ESM.docx-5-Gene
Genes (5): ZNF90, CAPN15, PKD1, SNAPC4, MUC4
